Paper: PMC12111551
Source: Rummagene, which extracts columns of genes from supplementary tables. Genes are given as human symbols even where the study used another organism, and not in the table's order.

Column: genes-16-00575.nxml-Table_1-Genes
Genes (32): ADCY3, ADCY9, ATM, CCL11, CCL28, CGA, CRHR1, CSK, DEFB136, GABBR1, HELZ2, IFITM2, IKZF1, IP6K2, IRF1, IRF6, ITGB3, ITGB8, LAT, MAPT, NFATC1, NR3C1, PDK1, PIK3R1, PPARG, RASA2, SH2B3, SKAP1, SPI1, TCF7L2, TERT, TRIM27

Column: genes-16-00575.nxml-Table_2-Unnamed_1
Genes (5): IKZF1, IRF1, LAT, SH2B3, SPI1
